Gene lists read by software from the paper's tables and supplementary files (Rummagene). Names were converted to human gene symbols, whatever the organism studied; row order is not kept.

Genes (5): PSPH, SHMT1, MTHFD2, SHMT2, PHGDH
Column: EMS196008.nxml-Table_1-Target_s

Paper: PMC7616045
